Paper: PMC10603195 (part 11 of 12)
Gene lists read by software from the paper's tables and supplementary files (Rummagene). Names were converted to human gene symbols, whatever the organism studied; row order is not kept.

Column: DataSheet5.xlsx-DEGs_ontology-Unnamed_469
Caption: Click here for additional data file
Genes (13): AMOTL2, CYSTM1, DTNBP1, FANCD2, NPM1, POU3F1, PSMD13, RAD51D, SEC61G, TAF7, TCF7L2, YWHAE, ZXDB

Column: DataSheet5.xlsx-DEGs_ontology-Unnamed_470
Caption: Click here for additional data file
Genes (13): C1GALT1, CALR, CREB3L2, ERCC6, GPRIN1, GSK3B, LMX1B, MAPK14, NR5A2, TAB2, UBA6, UIMC1, ZNF180

Column: DataSheet5.xlsx-DEGs_ontology-Unnamed_471
Caption: Click here for additional data file
Genes (13): AKNA, AMOTL1, COPB1, ERBIN, IL20, KDM5B, MEIS2, PSMD12, SGK1, TAF2, UFD1, YY1AP1, ZXDC

Column: DataSheet5.xlsx-DEGs_ontology-Unnamed_472
Caption: Click here for additional data file
Genes (12): HOXA3, KLHL13, MYO9B, PSEN1, PSMD11, REST, SLC44A2, SLU7, TAB1, TAF1, THRA, UBXN7

Column: DataSheet5.xlsx-DEGs_ontology-Unnamed_473
Caption: Click here for additional data file
Genes (13): ADRB2, AP2B1, BRMS1L, CTSH, DNAL4, HOXA1, PSMD14, RB1, SH3KBP1, SPRY2, TAF5L, YAP1, YWHAB

Column: DataSheet5.xlsx-DEGs_ontology-Unnamed_474
Caption: Click here for additional data file
Genes (13): EHF, FYTTD1, GNPNAT1, HOXA7, IL24, KRAS, MXD4, NLRP3, NUP160, PSMD13, SLC2A3, TAF7, VEGFA

Column: DataSheet5.xlsx-DEGs_ontology-Unnamed_475
Caption: Click here for additional data file
Genes (13): CHD3, COX18, FAF2, HOXA6, MIB1, OTX1, PCNA, QSOX1, SSBP2, TAF1, UBE2M, VCPIP1, ZNF175

Column: DataSheet5.xlsx-DEGs_ontology-Unnamed_476
Caption: Click here for additional data file
Genes (12): BCL9L, FKBP1A, FUT8, GDI2, JUNB, NDRG1, NR2E1, PICALM, SATB2, TAF1, TMED7, ZNF174

Column: DataSheet5.xlsx-DEGs_ontology-Unnamed_477
Caption: Click here for additional data file
Genes (12): CCNB1, MAML1, NFRKB, PIDD1, PRR5, PTPRJ, RELA, SPTAN1, TJP1, TMEM129, WNT4, ZPR1

Column: DataSheet5.xlsx-DEGs_ontology-Unnamed_478
Caption: Click here for additional data file
Genes (11): CTSD, HOXA5, IRAK1, KIF11, KITLG, RXRB, TFAP2A, TRRAP, UBC, YWHAE, YWHAQ

Column: DataSheet5.xlsx-DEGs_ontology-Unnamed_479
Caption: Click here for additional data file
Genes (11): CASP6, GSK3B, HNRNPU, NLRP3, PPP2CA, RAB8B, RNF111, SMAD2, UBC, WASL, XK

Column: DataSheet5.xlsx-DEGs_ontology-Unnamed_480
Caption: Click here for additional data file
Genes (11): CLSPN, EIF5AL1, GABPB1, GSK3A, HOXA4, MLST8, PMAIP1, PPP2CB, SH3RF1, TFAP2C, ZDHHC9

Column: DataSheet5.xlsx-DEGs_ontology-Unnamed_481
Caption: Click here for additional data file
Genes (11): CASP1, CCT3, COX14, DDX17, ELK1, KIF15, RPA3, TFAP2A, YWHAB, ZFHX3, ZFP14

Column: DataSheet5.xlsx-DEGs_ontology-Unnamed_482
Caption: Click here for additional data file
Genes (11): AGGF1, BACH1, CASP2, CCT2, MED1, PPP3CA, RXRA, SMAD4, TFAP2A, TNFAIP3, UBE2F

Column: DataSheet5.xlsx-DEGs_ontology-Unnamed_483
Caption: Click here for additional data file
Genes (10): ACTR1A, ARHGEF10L, CBX8, DAPK3, ELK3, NCOA2, TCEA1, TGFB2, TOPBP1, ZNF585B

Column: DataSheet5.xlsx-DEGs_ontology-Unnamed_484
Caption: Click here for additional data file
Genes (10): CTNNB1, CTSO, ELK4, LAMC2, MED8, MRPS26, SMAD2, SMAD3, YWHAG, ZNF585A

Column: DataSheet5.xlsx-DEGs_ontology-Unnamed_485
Caption: Click here for additional data file
Genes (11): DCAF1, DKK3, GLIPR1, HSPA8, MRPS27, MTR, RAMP1, SUZ12, TFAP2C, TGFB1, YWHAH

Column: DataSheet5.xlsx-DEGs_ontology-Unnamed_486
Caption: Click here for additional data file
Genes (11): ACTR1B, CDK5R1, HMGA1, HOXB9, MRPS24, NPM1, TFAP2C, TGIF1, TNFAIP1, ZFHX3, ZSCAN31

Column: DataSheet5.xlsx-DEGs_ontology-Unnamed_487
Caption: Click here for additional data file
Genes (11): ARID4B, CAVIN1, CBX6, CHD3, CREB3L4, HMGA2, HOXB3, PARP1, SEC61G, SMAD4, TGIF2

Column: DataSheet5.xlsx-DEGs_ontology-Unnamed_488
Caption: Click here for additional data file
Genes (11): AXIN1, CBX5, INHBA, MRPS22, MYC, NFYA, PRKCQ, RAC2, RND3, SMAD4, TTF2

Column: DataSheet5.xlsx-DEGs_ontology-Unnamed_489
Caption: Click here for additional data file
Genes (11): ARID1A, ARIH2, CBX5, CHD1, NR3C1, POU2F2, SMAD3, SOX15, TUBB, VEGFA, ZSCAN26

Column: DataSheet5.xlsx-DEGs_ontology-Unnamed_490
Caption: Click here for additional data file
Genes (11): ACTG1, BMP7, CTSH, LMNB1, PRMT3, SMAD3, TGFB1, TJP1, YWHAZ, ZSCAN25, ZXDB

Column: DataSheet5.xlsx-DEGs_ontology-Unnamed_491
Caption: Click here for additional data file
Genes (11): ANO8, CCNA2, ESR1, HOXB7, ITCH, NAMPT, QSOX1, RND1, TGFB1, TXN2, UBE2B

Column: DataSheet5.xlsx-DEGs_ontology-Unnamed_492
Caption: Click here for additional data file
Genes (10): ARIH1, BMP6, CBX4, CCNA1, CCND1, COMMD2, CREB3L2, CYP26B1, GPAM, ZNF396

Column: DataSheet5.xlsx-DEGs_ontology-Unnamed_493
Caption: Click here for additional data file
Genes (10): BMP4, CD36, CREB1, EEF2K, KIF5B, MRPS2, SMURF2, TTC5, ZNF395, ZXDC

Column: DataSheet5.xlsx-DEGs_ontology-Unnamed_494
Caption: Click here for additional data file
Genes (10): CAPN2, COMMD6, HOXA3, NFKBIA, PRKRA, RBL1, SPTAN1, VDR, YWHAQ, ZNF394

Column: DataSheet5.xlsx-DEGs_ontology-Unnamed_495
Caption: Click here for additional data file
Genes (11): CCNG2, CTBP2, CTSD, EP300, GPER1, HOXA1, KLHL21, NR4A2, SMURF1, TAF9, UCHL3

Column: DataSheet5.xlsx-DEGs_ontology-Unnamed_496
Caption: Click here for additional data file
Genes (11): CAP1, CAPN1, HOXA7, KLHL22, MLST8, MRPS6, NR4A1, POU2F2, PRDM15, RPA3, THBS1

Column: DataSheet5.xlsx-DEGs_ontology-Unnamed_497
Caption: Click here for additional data file
Genes (11): BMP2, DOLK, GGT1, HOXA6, IFT57, RNF2, SMAD6, TCEA1, TOPORS, VAV3, XPC

Column: DataSheet5.xlsx-DEGs_ontology-Unnamed_498
Caption: Click here for additional data file
Genes (11): AKAP17A, AURKA, CTNNB1, ESR1, IER5, IL11, IL6, IL6R, MRPS5, NUP153, YWHAG

Column: DataSheet5.xlsx-DEGs_ontology-Unnamed_499
Caption: Click here for additional data file
Genes (11): BCL10, CCT2, DACT1, HSPD1, JUNB, KIN, MRGBP, NR4A2, SH3GL1, UBE2A, ZNF354A

Column: DataSheet5.xlsx-DEGs_ontology-Unnamed_500
Caption: Click here for additional data file
Genes (11): ATP6V0B, B3GNT9, CDK5R1, ERBB2, ESR1, HIF1A, NR4A1, NR4A3, WNT5A, YWHAH, ZNF169

Column: DataSheet5.xlsx-DEGs_ontology-Unnamed_501
Caption: Click here for additional data file
Genes (11): ALG14, BAMBI, BMP2, BMP4, CAMK2G, HOXA5, MANBA, MTDH, NR5A2, STEAP3, TGIF1

Column: DataSheet5.xlsx-DEGs_ontology-Unnamed_502
Caption: Click here for additional data file
Genes (11): ALG13, B3GNT7, CAPRIN2, ICE1, IER2, IL6, MAPK3, NFKBIA, RAD21, TGIF2, TNFRSF12A

Column: DataSheet5.xlsx-DEGs_ontology-Unnamed_503
Caption: Click here for additional data file
Genes (11): BTN3A1, GAN, HOXA4, ICE2, LIG4, NR4A2, NR4A3, RBM15, RFXAP, TCF7L2, ZSCAN12

Column: DataSheet5.xlsx-DEGs_ontology-Unnamed_504
Caption: Click here for additional data file
Genes (11): ALG12, B3GNT5, DDX17, GAA, MKRN2, NUP133, RREB1, RRM2, TACO1, UBE2S, UBE2W

Column: DataSheet5.xlsx-DEGs_ontology-Unnamed_505
Caption: Click here for additional data file
Genes (11): ARID4B, ATP1B3, CNKSR3, IL6, KAT14, MED1, NABP2, NCBP2, TAF15, TUBB, UBA2

Column: DataSheet5.xlsx-DEGs_ontology-Unnamed_506
Caption: Click here for additional data file
Genes (11): ARHGEF17, B3GNT3, CYCS, IL18, LMO7, PRDM1, PROC, SERPINF2, TCF4, ZNF146, ZNF184

Column: DataSheet5.xlsx-DEGs_ontology-Unnamed_507
Caption: Click here for additional data file
Genes (11): ARHGEF16, ATP1B1, HOXC6, MED8, NABP1, NR3C1, RHOG, TAF13, TCF3, TMEM115, WAC

Column: DataSheet5.xlsx-DEGs_ontology-Unnamed_508
Caption: Click here for additional data file
Genes (11): ANO6, BMPR1B, CDK17, DHDDS, MED9, MMP3, NR3C2, PRR5, TAF11, UBE2S, VWA1

Column: DataSheet5.xlsx-DEGs_ontology-Unnamed_509
Caption: Click here for additional data file
Genes (11): ARHGEF19, B3GNT2, BTN3A3, DPM1, FGFR2, FZD1, SOX12, TXN2, UBE2T, YWHAE, ZNF180

Column: DataSheet5.xlsx-DEGs_ontology-Unnamed_510
Caption: Click here for additional data file
Genes (11): ADAM17, ARHGEF18, CCND1, DKK1, FAM20C, GAB2, GSK3B, MAPK14, NFE2, PICALM, UBE2N

Column: DataSheet5.xlsx-DEGs_ontology-Unnamed_511
Caption: Click here for additional data file
Genes (11): CDK18, CREBZF, DPM3, EP300, GNPDA1, HOXB9, KDM5B, PABPC1, PDCD1LG2, PLA2G4A, UBA2

Column: DataSheet5.xlsx-DEGs_ontology-Unnamed_512
Caption: Click here for additional data file
Genes (11): AMPD3, BIN1, DDX3X, ERCC2, HGS, IRAK4, LMO1, RAB7B, TAB1, THRA, ZNF143

Column: DataSheet5.xlsx-DEGs_ontology-Unnamed_513
Caption: Click here for additional data file
Genes (11): AFAP1L2, BTN3A2, CHMP4C, ETV4, HOXB3, KCTD1, LDB1, RAB7A, TAF7, ULBP2, YWHAB

Column: DataSheet5.xlsx-DEGs_ontology-Unnamed_514
Caption: Click here for additional data file
Genes (11): DYNC1I2, FZD2, GEMIN4, IL17RE, LIFR, MMP9, SLC2A3, TAF2, THRA, UBE2M, ZSCAN26

Column: DataSheet5.xlsx-DEGs_ontology-Unnamed_515
Caption: Click here for additional data file
Genes (11): B4GALT3, CHD3, CHD6, CHMP4B, JUND, KCTD6, OSMR, PCNA, TAF1, YWHAZ, ZSCAN25

Column: DataSheet5.xlsx-DEGs_ontology-Unnamed_516
Caption: Click here for additional data file
Genes (10): B4GALT1, CREB1, FANCD2, FZD4, GEMIN6, HMGB2, IL17RC, MAML3, MRPS35, NR2E1

Column: DataSheet5.xlsx-DEGs_ontology-Unnamed_517
Caption: Click here for additional data file
Genes (10): AFF4, GFOD1, GPRIN1, HOXB7, IL17RA, ILK, SNAI3, STAM2, STX17, THRA

Column: DataSheet5.xlsx-DEGs_ontology-Unnamed_518
Caption: Click here for additional data file
Genes (10): FZD7, PIDD1, PSMD12, RAP2C, SATB1, SIX1, USP32, VCL, VGF, ZNF396

Column: DataSheet5.xlsx-DEGs_ontology-Unnamed_519
Caption: Click here for additional data file
Genes (10): CHD3, DDX5, IRF2BP1, PSMD11, SATB2, SPOPL, TOX4, USP34, YWHAQ, ZNF395

Column: DataSheet5.xlsx-DEGs_ontology-Unnamed_520
Caption: Click here for additional data file
Genes (10): LAMA5, MRPS34, MYSM1, NFATC3, PSMD12, PSMD14, SNAPC1, TLR1, TNFAIP3, ZNF394

Column: DataSheet5.xlsx-DEGs_ontology-Unnamed_521
Caption: Click here for additional data file
Genes (10): CASP6, CHD3, CTBP2, IL1A, IRF2BP2, MRPS30, PKD1, PSMD11, PSMD13, RALA

Column: DataSheet5.xlsx-DEGs_ontology-Unnamed_522
Caption: Click here for additional data file
Genes (10): CCDC187, COX18, IRF2BPL, MLST8, MYSM1, NFATC2, NPL, PRDM15, PSMD14, RNF144B

Column: DataSheet5.xlsx-DEGs_ontology-Unnamed_523
Caption: Click here for additional data file
Genes (10): CASP1, CEACAM1, FLCN, NAPG, NDRG1, NFATC1, PRDM10, PSMD13, RALB, SENP5

Column: DataSheet5.xlsx-DEGs_ontology-Unnamed_524
Caption: Click here for additional data file
Genes (10): CASP2, DBP, HIF1A, LAMA1, MAN1A2, NR1D1, NUP160, PSEN2, RAP2B, RELA

Column: DataSheet5.xlsx-DEGs_ontology-Unnamed_525
Caption: Click here for additional data file
Genes (10): CCNB1, KIF2A, MTDH, PA2G4, RAP1GDS1, RXRA, SFR1, SLC1A3, TOPBP1, UBE2Q2

Column: DataSheet5.xlsx-DEGs_ontology-Unnamed_526
Caption: Click here for additional data file
Genes (10): ADD3, FOSL2, GAN, GPER1, IRAK1, PPP3R1, PSEN1, STAMBPL1, USP30, YWHAG

Column: DataSheet5.xlsx-DEGs_ontology-Unnamed_527
Caption: Click here for additional data file
Genes (9): ADRB2, CBL, FOSL1, IL1B, MGAT5, RAD21, UBC, USP48, YWHAH

Column: DataSheet5.xlsx-DEGs_ontology-Unnamed_528
Caption: Click here for additional data file
Genes (10): ACVR1B, CD59, HNRNPL, KDM6B, NUP133, NUP160, PMAIP1, TAX1BP1, TGIF1, ZSCAN12

Column: DataSheet5.xlsx-DEGs_ontology-Unnamed_529
Caption: Click here for additional data file
Genes (10): ACACA, CCT8, COX14, HNRNPK, KIF2C, KLF10, RNF2, RREB1, TGIF2, USP42

Column: DataSheet5.xlsx-DEGs_ontology-Unnamed_530
Caption: Click here for additional data file
Genes (9): ALDOC, AXIN1, CCT7, KAT14, NCBP2, NCKIPSD, PTHLH, TADA2A, TFAP2A

Column: DataSheet5.xlsx-DEGs_ontology-Unnamed_531
Caption: Click here for additional data file
Genes (10): AXIN1, CBX8, CCT5, CKAP2, CYP1A1, FUT8, HOXC6, IL33R, PLAUR, RHOU

Column: DataSheet5.xlsx-DEGs_ontology-Unnamed_532
Caption: Click here for additional data file
Genes (9): ARID1A, CD47, CD55, GNG2, IRAK1, PEX2, S100A10, SMAD2, SNAI2

Column: DataSheet5.xlsx-DEGs_ontology-Unnamed_533
Caption: Click here for additional data file
Genes (10): CCT4, HBP1, IRAK2, MTA1, NFE2, OXSR1, POMGNT2, TFAP2C, TLR5, YWHAZ

Column: DataSheet5.xlsx-DEGs_ontology-Unnamed_534
Caption: Click here for additional data file
Genes (10): ARID1A, CCNA2, CD46, CDK14, GNG5, PLK3, POMGNT1, SUZ12, UBC, ZFHX3

Column: DataSheet5.xlsx-DEGs_ontology-Unnamed_535
Caption: Click here for additional data file
Genes (10): CBX6, CCNA1, CKAP4, DYNC1H1, ETV4, HOXD9, NLRP3, TLR3, TNKS2, ZNF143

Column: DataSheet5.xlsx-DEGs_ontology-Unnamed_536
Caption: Click here for additional data file
Genes (10): CD44, CREB1, ETV5, GNG4, HOXD8, IL33, JUND, MARK3, SMAD4, TGFBR1

Column: DataSheet5.xlsx-DEGs_ontology-Unnamed_537
Caption: Click here for additional data file
Genes (10): CBX5, NPM1, PLK1, RAB7A, RBL1, SETD5, SMAD2, TGFBR1, TGFBR2, TRA2B

Column: DataSheet5.xlsx-DEGs_ontology-Unnamed_538
Caption: Click here for additional data file
Genes (9): C1GALT1, CCNA2, DYNC1I2, GMEB1, IRF2BP1, PRNP, PTK2B, SMAD3, TAF9

Column: DataSheet5.xlsx-DEGs_ontology-Unnamed_539
Caption: Click here for additional data file
Genes (10): BTG1, CCNA1, CSTB, CSTF2T, ELF1, KLHL3, NFATC3, SMAD4, TGFB1, VHL

Column: DataSheet5.xlsx-DEGs_ontology-Unnamed_540
Caption: Click here for additional data file
Genes (10): CBX4, CD63, CDKN1B, IRF2BP2, MTA3, PEX12, RCN1, SFPQ, SMAD3, THBS1

Column: DataSheet5.xlsx-DEGs_ontology-Unnamed_541
Caption: Click here for additional data file
Genes (10): CAB39, CREB1, GALNT3, GMEB2, NFATC2, PEX13, RNF2, SMURF2, TGFB1, TRAPPC6A

Column: DataSheet5.xlsx-DEGs_ontology-Unnamed_542
Caption: Click here for additional data file
Genes (10): IDH1, IWS1, LAMB3, NFATC1, PRICKLE1, PSRC1, RAB11A, SETD3, UBE2R2, VDR

Column: DataSheet5.xlsx-DEGs_ontology-Unnamed_543
Caption: Click here for additional data file
Genes (10): AURKA, HMGA1, IRF3, KLHL5, LAMB1, NR1D1, RELA, SMURF1, SPIN4, VGF

Column: DataSheet5.xlsx-DEGs_ontology-Unnamed_544
Caption: Click here for additional data file
Genes (10): CAPZA1, ELF4, FOSL2, HSPD1, MAPK14, MSN, NUP153, PHF1, RELB, TRAPPC6B

Column: DataSheet5.xlsx-DEGs_ontology-Unnamed_545
Caption: Click here for additional data file
Genes (10): CAPZA2, EPOR, ERBB2, FOSL1, NUP153, NUP50, POU2F2, PPP2CA, TGFB1I1, THRAP3

Column: DataSheet5.xlsx-DEGs_ontology-Unnamed_546
Caption: Click here for additional data file
Genes (10): AMTN, CAMK2G, DOLK, HNRNPK, IRF1, MAPK12, PPP2CB, RAB9A, SMAD6, TCF20

Column: DataSheet5.xlsx-DEGs_ontology-Unnamed_547
Caption: Click here for additional data file
Genes (9): CREG1, CTNNB1, ESR1, GLI1, IRF6, MAPK13, MAPK3, NUP54, TADA2A

Column: DataSheet5.xlsx-DEGs_ontology-Unnamed_548
Caption: Click here for additional data file
Genes (10): CD59, COPG2, CYP1A1, EEPD1, ING1, MAN1B1, NFKBIA, NR4A2, RBM23, TCF7L2

Column: DataSheet5.xlsx-DEGs_ontology-Unnamed_549
Caption: Click here for additional data file
Genes (9): B4GALT6, CCT8, CREB5, GLI3, KBTBD7, NR4A1, REST, RRM2, SNAI2

Column: DataSheet5.xlsx-DEGs_ontology-Unnamed_550
Caption: Click here for additional data file
Genes (10): ACKR3, ATP6V0E2, BMP2, HBP1, IL6, KBTBD8, KDM3A, NUP58, PHF8, TAF15

Column: DataSheet5.xlsx-DEGs_ontology-Unnamed_551
Caption: Click here for additional data file
Genes (10): B4GALT4, CDK12, IL6, ING4, NCKAP1, PNPLA2, PROC, USP16, XDH, ZNF184

Column: DataSheet5.xlsx-DEGs_ontology-Unnamed_552
Caption: Click here for additional data file
Genes (10): B4GALT5, CD55, ENGASE, HOXD9, NR4A3, SPIN1, TAF13, TAF9, UBE2S, VPS29

Column: DataSheet5.xlsx-DEGs_ontology-Unnamed_553
Caption: Click here for additional data file
Genes (10): CYFIP1, DCTN6, DDX21, ELOA, FGF19, GALNT18, HOXD8, MICA, TAF11, UBE2S

Column: DataSheet5.xlsx-DEGs_ontology-Unnamed_554
Caption: Click here for additional data file
Genes (10): ANKLE2, ELOC, GNB2, IL32, MOSPD1, NABP2, TTF2, USP13, ZNF133, ZNF180

Column: DataSheet5.xlsx-DEGs_ontology-Unnamed_555
Caption: Click here for additional data file
Genes (10): CYCS, DYNC1H1, GMEB1, GNB1, MAPK14, NR3C1, RNF4, TEAD1, TRIO, USP14

Column: DataSheet5.xlsx-DEGs_ontology-Unnamed_556
Caption: Click here for additional data file
Genes (10): BRD3, CHMP2B, GNPDA1, IL33, MAML2, MTA1, NABP1, RARG, UBE2Z, USP15

Column: DataSheet5.xlsx-DEGs_ontology-Unnamed_557
Caption: Click here for additional data file
Genes (10): BATF2, DCTN2, ERCC2, GNB4, MAML1, MAP3K3, MAPK7, PRR5, YARS2, ZBTB35

Column: DataSheet5.xlsx-DEGs_ontology-Unnamed_558
Caption: Click here for additional data file
Genes (10): BRD2, ERBB2, GMEB2, GOSR2, MANEA, MAP3K1, TAF7, TRRAP, UBE2N, YWHAE

Column: DataSheet5.xlsx-DEGs_ontology-Unnamed_559
Caption: Click here for additional data file
Genes (10): CD70, GOSR1, GSK3B, NRIP1, SETD3, TAB3, TAF2, TOMM20, WIPF2, ZNF362

Column: DataSheet5.xlsx-DEGs_ontology-Unnamed_560
Caption: Click here for additional data file
Genes (10): AKR1C1, KDM5B, NR3C2, PHF1, SERPINE1, TAB2, TAF1, USP12, VHL, ZSCAN5A

Column: DataSheet5.xlsx-DEGs_ontology-Unnamed_561
Caption: Click here for additional data file
Genes (9): ASB13, BATF3, FGFRL1, KLHL3, MTA3, TAB1, TCF20, THRA, TXN2

Column: DataSheet5.xlsx-DEGs_ontology-Unnamed_562
Caption: Click here for additional data file
Genes (9): BRD1, FPGT, GCLM, GJA1, GLI1, MAPK3, MAT2B, MYO9B, YWHAB

Column: DataSheet5.xlsx-DEGs_ontology-Unnamed_563
Caption: Click here for additional data file
Genes (9): ANXA4, AP2B1, ATF7IP, GPR176, GRSF1, ING1, KIF5B, RNF7, SLC2A3

Column: DataSheet5.xlsx-DEGs_ontology-Unnamed_564
Caption: Click here for additional data file
Genes (9): CHD3, EP300, FGFR3, GLI3, MYC, TCF12, TCF7L2, THBS2, VEGFA

Column: DataSheet5.xlsx-DEGs_ontology-Unnamed_565
Caption: Click here for additional data file
Genes (9): FGFR2, FKBP1A, NR2E1, PAX5, PHF8, RGS7, RNF5, TAF15, WDR91

Column: DataSheet5.xlsx-DEGs_ontology-Unnamed_566
Caption: Click here for additional data file
Genes (9): AFF4, ELOA, GALK1, ITCH, NCOR2, SLC30A7, STMN1, THBS1, USF3

Column: DataSheet5.xlsx-DEGs_ontology-Unnamed_567
Caption: Click here for additional data file
Genes (9): ELOC, KLHL5, MEIS2, NSF, PIDD1, PIP4K2A, PRR5, RNF2, TAF6L

Column: DataSheet5.xlsx-DEGs_ontology-Unnamed_568
Caption: Click here for additional data file
Genes (9): AURKA, CAPZA1, PAX8, REST, SLC30A6, TEAD1, VPS35, YWHAE, YWHAQ

Column: DataSheet5.xlsx-DEGs_ontology-Unnamed_569
Caption: Click here for additional data file
Genes (9): BRD3, GSK3B, MEIS1, MTA1, NEDD4, PIP4K2B, RARA, SNAPC1, TRAPPC2L

Column: DataSheet5.xlsx-DEGs_ontology-Unnamed_570
Caption: Click here for additional data file
Genes (9): BATF2, CASP6, DLC1, FBXW11, GSK3A, PIP4K2C, RAB40B, TNIP1, ZNF117

Column: DataSheet5.xlsx-DEGs_ontology-Unnamed_571
Caption: Click here for additional data file
Genes (9): APLP2, B4GALT1, BRD2, CEP97, HNRNPA2B1, MLST8, RAB40C, TNIP2, ZNF358

Column: DataSheet5.xlsx-DEGs_ontology-Unnamed_572
Caption: Click here for additional data file
Genes (9): ALG14, CAPZA2, CASP1, GAS6, RNF111, TAF7, TNKS2, YWHAB, ZNF362

Column: DataSheet5.xlsx-DEGs_ontology-Unnamed_573
Caption: Click here for additional data file
Genes (9): CASP2, CTNNB1, IER3, NAA16, PLCB1, SHISA5, SLC2A1, TDG, ZSCAN5A

Column: DataSheet5.xlsx-DEGs_ontology-Unnamed_574
Caption: Click here for additional data file
Genes (9): ALG13, BATF3, ERCC6, NRIP1, PRKCI, PSIP1, TOPBP1, TRIP12, ZNF114

Column: DataSheet5.xlsx-DEGs_ontology-Unnamed_575
Caption: Click here for additional data file
Genes (9): ALG12, BRD1, JDP2, KBTBD7, MTR, NAA15, PRKCD, VHL, YWHAG

Column: DataSheet5.xlsx-DEGs_ontology-Unnamed_576
Caption: Click here for additional data file
Genes (9): ANXA2, CHD3, DKK1, HOXD13, KBTBD8, LMO7, LPIN1, USP24, YWHAH

Column: DataSheet5.xlsx-DEGs_ontology-Unnamed_577
Caption: Click here for additional data file
Genes (9): ANXA4, DYNC1LI1, IL18R1, KCTD6, MBTPS1, SPTY2D1, SSBP2, TENT4A, TGIF1

Column: DataSheet5.xlsx-DEGs_ontology-Unnamed_578
Caption: Click here for additional data file
Genes (9): DHDDS, DYNC1LI2, GALNT5, HOXD10, LMNB1, SSBP3, TCF12, TGIF2, UBE3C

Column: DataSheet5.xlsx-DEGs_ontology-Unnamed_579
Caption: Click here for additional data file
Genes (9): ADCY9, CASP9, EEF1A1, GALNT3, NSD1, NUP133, TAF2, TET1, UBE3A

Column: DataSheet5.xlsx-DEGs_ontology-Unnamed_580
Caption: Click here for additional data file
Genes (9): DAAM1, DPM1, GALNT2, LPIN3, NCBP2, PAX5, PCGF1, SPRED2, TTF2

Column: DataSheet5.xlsx-DEGs_ontology-Unnamed_581
Caption: Click here for additional data file
Genes (9): BRD9, CYP26B1, DDX56, DPM3, GALNT1, NCOR2, UBE3B, WDR81, ZPR1

Column: DataSheet5.xlsx-DEGs_ontology-Unnamed_582
Caption: Click here for additional data file
Genes (8): AXIN1, BRD8, LAMB1, PARD3, SPRED1, TAF6L, TBC1D20, UBE2Z

Column: DataSheet5.xlsx-DEGs_ontology-Unnamed_583
Caption: Click here for additional data file
Genes (8): ARID1A, BRD4, CASP8, GPR161, PAX8, PVR, SELENOS, SGPP2

Column: DataSheet5.xlsx-DEGs_ontology-Unnamed_584
Caption: Click here for additional data file
Genes (8): ACTG1, ANOS1, CDKN2A, HGS, TET3, TNIP1, YWHAQ, YWHAZ

Column: DataSheet5.xlsx-DEGs_ontology-Unnamed_585
Caption: Click here for additional data file
Genes (8): CCNA2, CYP2R1, NR1H2, PRKCQ, RARA, RGS9BP, TNIP2, TXN2

Column: DataSheet5.xlsx-DEGs_ontology-Unnamed_586
Caption: Click here for additional data file
Genes (8): ASB8, CASP1, CCNA1, CCND1, PCGF3, SINHCAF, SRFBP1, UBE2V2

Column: DataSheet5.xlsx-DEGs_ontology-Unnamed_587
Caption: Click here for additional data file
Genes (8): ASB9, CARD16, CREB1, MLST8, NR1H3, NUP98, PLAU, ZNF358

Column: DataSheet5.xlsx-DEGs_ontology-Unnamed_588
Caption: Click here for additional data file
Genes (8): ASB6, KIF5B, MAML3, RBL1, RYBP, STAM2, TOPBP1, ZNF599

Column: DataSheet5.xlsx-DEGs_ontology-Unnamed_589
Caption: Click here for additional data file
Genes (8): ASB1, COTL1, DDX5, JDP2, LRRFIP1, NFIA, NUP50, SEH1L

Column: DataSheet5.xlsx-DEGs_ontology-Unnamed_590
Caption: Click here for additional data file
Genes (7): COPA, CTBP2, EP300, NMNAT1, NUP54, RPL10, YWHAG

Column: DataSheet5.xlsx-DEGs_ontology-Unnamed_591
Caption: Click here for additional data file
Genes (7): CAPN1, HOXD13, NEDD4L, NFIB, NUP58, PSMD12, YWHAH

Column: DataSheet5.xlsx-DEGs_ontology-Unnamed_592
Caption: Click here for additional data file
Genes (7): HIF1A, HOXD10, IL6R, NUP133, PSMD11, RLIM, RRN3

Column: DataSheet5.xlsx-DEGs_ontology-Unnamed_593
Caption: Click here for additional data file
Genes (7): EPCAM, FOSB, NCBP2, PSMD14, RAG1, SKA2, TAF9

Column: DataSheet5.xlsx-DEGs_ontology-Unnamed_594
Caption: Click here for additional data file
Genes (7): ABR, CSTF2T, NANOS1, NSD1, RHBDF2, UBA6, ZNF575

Column: DataSheet5.xlsx-DEGs_ontology-Unnamed_595
Caption: Click here for additional data file
Genes (7): AXIN1, CSF2, IL4R, NCSTN, PCGF1, PSMD13, THBS1

Column: DataSheet5.xlsx-DEGs_ontology-Unnamed_596
Caption: Click here for additional data file
Genes (7): BRD9, COPB1, FBXW11, FGF2, PPP2R5B, PPP3R1, RNF2

Column: DataSheet5.xlsx-DEGs_ontology-Unnamed_597
Caption: Click here for additional data file
Genes (7): BRD8, FLRT2, IL11RA, IWS1, KLHL13, PPP2R5A, TNF

Column: DataSheet5.xlsx-DEGs_ontology-Unnamed_598
Caption: Click here for additional data file
Genes (6): ADRB2, AURKA, CDH1, FLRT3, LIFR, PPP2R5D

Column: DataSheet5.xlsx-DEGs_ontology-Unnamed_599
Caption: Click here for additional data file
Genes (7): HSPD1, LMO7, NUP160, RAD21, RPS3A, SLC39A8, ZNF589

Column: DataSheet5.xlsx-DEGs_ontology-Unnamed_600
Caption: Click here for additional data file
Genes (7): ABCC9, ATAD3B, LDHD, TAF1D, TAF9B, VCPIP1, ZNF326

Column: DataSheet5.xlsx-DEGs_ontology-Unnamed_601
Caption: Click here for additional data file
Genes (7): FUT8, IRAK4, MEN1, MID1, MTA1, RPL17, ST3GAL6

Column: DataSheet5.xlsx-DEGs_ontology-Unnamed_602
Caption: Click here for additional data file
Genes (7): KCTD6, MAP2K3, PLCG1, POMGNT1, SF3B1, TAF1B, UBC

Column: DataSheet5.xlsx-DEGs_ontology-Unnamed_603
Caption: Click here for additional data file
Genes (7): BRD4, EEF1A1, HMOX2, TDG, TMEM129, YWHAZ, ZNF562

Column: DataSheet5.xlsx-DEGs_ontology-Unnamed_604
Caption: Click here for additional data file
Genes (7): ADAM17, FZD1, MAP2K1, NLRP3, NR1H2, TAF1A, TGFBR1

Column: DataSheet5.xlsx-DEGs_ontology-Unnamed_605
Caption: Click here for additional data file
Genes (7): CLSPN, ERBB2, PCGF3, PHC2, TGFBR2, TLE1, UBE2V2

Column: DataSheet5.xlsx-DEGs_ontology-Unnamed_606
Caption: Click here for additional data file
Genes (7): ANKRD49, CARD11, CREB1, MTA3, NR1H3, STARD13, VARS2

Column: DataSheet5.xlsx-DEGs_ontology-Unnamed_607
Caption: Click here for additional data file
Genes (7): CAMK2G, DYRK1A, IRF3, RRP1B, TFAP2A, VCL, WNT10A

Column: DataSheet5.xlsx-DEGs_ontology-Unnamed_608
Caption: Click here for additional data file
Genes (7): ATP6V1A, ICMT, ILF2, MAPK3, NFIA, NUP50, UBE2F

Column: DataSheet5.xlsx-DEGs_ontology-Unnamed_609
Caption: Click here for additional data file
Genes (7): AKT1S1, CBX8, FZD2, HIC1, NFIB, PSMD12, TCF7L2

Column: DataSheet5.xlsx-DEGs_ontology-Unnamed_610
Caption: Click here for additional data file
Genes (7): FOSB, HIC2, JUND, MYH9, PSMD11, RRM2, SMAD2

Column: DataSheet5.xlsx-DEGs_ontology-Unnamed_611
Caption: Click here for additional data file
Genes (7): HOMER2, HSPA8, MORF4L1, NUP54, PSMD14, TAF15, ZNF575

Column: DataSheet5.xlsx-DEGs_ontology-Unnamed_612
Caption: Click here for additional data file
Genes (7): FZD4, HSPA1A, KAT6A, MAN1B1, TFAP2C, UBA6, ZNF184

Column: DataSheet5.xlsx-DEGs_ontology-Unnamed_613
Caption: Click here for additional data file
Genes (7): B4GALT7, MCAM, PSMD13, SMAD4, TAF13, ZNF316, ZNF572

Column: DataSheet5.xlsx-DEGs_ontology-Unnamed_614
Caption: Click here for additional data file
Genes (7): CBX5, CHMP7, COPB1, CSF3, FZD7, TAF11, ZNF799

Column: DataSheet5.xlsx-DEGs_ontology-Unnamed_615
Caption: Click here for additional data file
Genes (7): C5AR2, ERG, FGF2, KDM7A, PLK1, SMAD3, ZNF180

Column: DataSheet5.xlsx-DEGs_ontology-Unnamed_616
Caption: Click here for additional data file
Genes (7): DAPP1, FZD8, MAPK14, NUP58, TGFB1, TNF, TOX

Column: DataSheet5.xlsx-DEGs_ontology-Unnamed_617
Caption: Click here for additional data file
Genes (7): GNPDA1, KLHL13, NFATC1, NOTCH1, TAF9, UBE2B, ZFP36

Column: DataSheet5.xlsx-DEGs_ontology-Unnamed_618
Caption: Click here for additional data file
Genes (7): BRAF, CBFB, CBX4, ERCC2, GTF2I, PSEN1, SLC3A2

Column: DataSheet5.xlsx-DEGs_ontology-Unnamed_619
Caption: Click here for additional data file
Genes (7): CGN, DTX4, DVL1, MEN1, RRBP1, SMURF2, TAF7

Column: DataSheet5.xlsx-DEGs_ontology-Unnamed_620
Caption: Click here for additional data file
Genes (7): CBL, ERCC6, FOSL1, NACC1, NUP160, USP2, VDR

Column: DataSheet5.xlsx-DEGs_ontology-Unnamed_621
Caption: Click here for additional data file
Genes (7): ABL1, CNN2, CYLD, GTF2F2, KLHL21, RAN, THBS2

Column: DataSheet5.xlsx-DEGs_ontology-Unnamed_622
Caption: Click here for additional data file
Genes (7): DVL3, HIC1, HNRNPF, NCKIPSD, RNF5, TAF2, TBCD

Column: DataSheet5.xlsx-DEGs_ontology-Unnamed_623
Caption: Click here for additional data file
Genes (7): KLHL22, MKS1, RNF40, SDCBP, TAF1, THBS1, ZNF787

Column: DataSheet5.xlsx-DEGs_ontology-Unnamed_624
Caption: Click here for additional data file
Genes (6): HIC2, IRAK1, MAP2K7, NUP153, PTHLH, SNAI2

Column: DataSheet5.xlsx-DEGs_ontology-Unnamed_625
Caption: Click here for additional data file
Genes (6): DLL4, DOLK, HNRNPC, IRAK2, ZNF316, ZNF784

Column: DataSheet5.xlsx-DEGs_ontology-Unnamed_626
Caption: Click here for additional data file
Genes (6): ALDH3B1, CDKN1A, ESRRA, MAPK8, UBE2A, ZNF799

Column: DataSheet5.xlsx-DEGs_ontology-Unnamed_627
Caption: Click here for additional data file
Genes (6): ATP8B1, ERG, GNG2, INHBA, RARG, UBC

Column: DataSheet5.xlsx-DEGs_ontology-Unnamed_628
Caption: Click here for additional data file
Genes (6): CDKN1B, EIF2S2, GON4L, MTA1, NLRP3, ZNF556

Column: DataSheet5.xlsx-DEGs_ontology-Unnamed_629
Caption: Click here for additional data file
Genes (6): CLTC, EIF2S1, GNG5, IL36RN, MAFB, TOX

Column: DataSheet5.xlsx-DEGs_ontology-Unnamed_630
Caption: Click here for additional data file
Genes (6): CDK5, CHSY1, CLTB, ESR1, NLRP1, ZNF554

Column: DataSheet5.xlsx-DEGs_ontology-Unnamed_631
Caption: Click here for additional data file
Genes (6): ASH2L, BMP4, GLYR1, LONRF1, TNKS2, YEATS2

Column: DataSheet5.xlsx-DEGs_ontology-Unnamed_632
Caption: Click here for additional data file
Genes (6): ADM, ATP6V1D, ERBB3, MAFG, NFKBIA, NOTCH1

Column: DataSheet5.xlsx-DEGs_ontology-Unnamed_633
Caption: Click here for additional data file
Genes (6): BCL3, CBFB, CD99, GLI1, GNG4, NR4A2
